Paper: PMC12535102
Source: Rummagene, which extracts columns of genes from supplementary tables. Genes are given as human symbols even where the study used another organism, and not in the table's order.

Column: 12888_2025_Article_7435.nxml-Table_2-Item; 12888_2025_7435_MOESM1_ESM.docx-2-Unnamed_0
Genes (11): BBS9, C12orf57, C2, C3, C4A, C5, C6, C7, C9, PLAC8, SUPT20H
